Gene lists read by software from the paper's tables and supplementary files (Rummagene). Names were converted to human gene symbols, whatever the organism studied; row order is not kept.

Genes (7): ATP5PF F2 F3 F5 F7 F8 F9
Column: main.nxml--Unnamed_0
Caption: 2015, thus confirming the discriminating validity of the reflective constructs of the measurement model (**Table 4**)  Discriminant validityF1F2F3F4F5F6F7F8F9

Paper: PMC8282950
